Paper: PMC12350166
Source: Rummagene, which extracts columns of genes from supplementary tables. Genes are given as human symbols even where the study used another organism, and not in the table's order.

Column: 41586_2025_9203_MOESM1_ESM.pdf-15-Gene_Hugo_Symbol
Genes (38): AMER1 APC AR ARID2 AXIN1 BRAF BRD4 CARD11 CDK12 CIC CTNNB1 EPHA5 ERBB2 ERBB3 ERG EZH2 FAT1 GLI1 GRIN2A HNF1A KMT2C KMT2D MDC1 MLH1 MSH6 NCOR1 NF1 NOTCH1 NOTCH3 NOTCH4 PIK3CA PTPRD RECQL4 SMARCA4 TERT TP53 TSC2 ZFHX3

Column: 41586_2025_9203_MOESM1_ESM.pdf-16-ANKRD11
Genes (42): ARID1A ARID1B ASXL1 ATM ATRX BCOR CDKN2A CHEK2 CUL3 DNMT1 DOT1L EP300 EPHA7 ERBB4 ETV1 FGFR4 FLT3 FLT4 IGF1R IKBKE IL7R KDM5C KEAP1 KMT2A KRAS MED12 MGA MSH2 NTRK3 PAK5 PDGFRA POLD1 POLE PTPRT RPS6KA4 RUNX1 SETD2 SMO SOX17 SPEN TCF7L2 XPO1

Column: 41586_2025_9203_MOESM1_ESM.pdf-17-AKT1
Genes (42): ATR B2M BARD1 BLM BRCA1 CASP8 COP1 CSF3R CTCF DDR2 DICER1 DNMT3B EGFR EPHA3 FGFR2 FLCN FOXP1 HGF INPP4B JAK2 KDM5A KLF4 KMT2B LATS1 LATS2 MAP3K1 NTRK1 NTRK2 PIK3C2G PIK3CB PIK3CD PLCG2 PTEN PTPRS RAD51B RAF1 RNF43 ROS1 SOX9 TCF3 TGFBR2 U2AF1

Column: 41586_2025_9203_MOESM1_ESM.pdf-18-MTOR
Genes (42): ARAF ARID5B ASXL2 AXL CCNE1 CREBBP CXCR4 EPHB1 H3C4 HOXB13 IGF2 INHA INPP4A IRS2 JAK3 MAP2K1 MPL MST1R MYC MYCN NKX2-1 NOTCH2 NSD1 NUP93 PAK1 PGR PIK3R2 PRDM1 PRKCI PRKN RAD50 RB1 RET RICTOR RPS6KB2 RPTOR RYBP SMAD2 STAG2 STAT5B SUFU TET2

Column: 41586_2025_9203_MOESM1_ESM.pdf-19-SMAD4
Genes (42): AKT2 ALK AXIN2 BIRC3 BMPR1A BTK CBL CDC73 CDK4 DAXX DCUN1D1 DIS3 DNAJB1 DNMT3A ERCC5 ESR1 FANCA FANCC FGFR1 FGFR3 GATA3 GNAS HLA-B INHBA KDR MAP3K13 MUTYH PDCD1 PIK3C3 PIK3R1 PPM1D PRDM14 PREX2 PRKAR1A RECQL SMARCB1 SOX2 SRC TBX3 TP63 TSHR VHL

Column: 41586_2025_9203_MOESM1_ESM.pdf-20-BCL10
Genes (42): BBC3 BRIP1 CYLD EPCAM EZH1 FH FUBP1 GATA1 GATA2 GPS2 H1-2 H3C2 H3C3 IFNGR1 INSR JAK1 JUN LYN NCOA3 NRAS NSD2 NSD3 PARP1 PAX5 PBRM1 PMS2 RAC1 RAD21 RAD51C RARA RHOA RXRA SDHAF2 SH2D1A SLX4 STAT5A SYK TET1 TP53BP1 UPF1 XRCC2 YES1

Column: 41586_2025_9203_MOESM1_ESM.pdf-21-RAD54L
Genes (42): ABL1 CBFB CCND1 CD274 CDK8 CDKN2C CRLF2 CSF1R CYSLTR2 FBXW7 FGF3 FOXA1 FOXO1 GNAQ IDH1 INPPL1 IRS1 MAP2K4 MAX MCL1 MDM4 MEN1 MITF MRE11 MSH3 MSI2 MYD88 NBN NF2 PALB2 PDGFRB PMS1 PTCH1 RIT1 SDHA SF3B1 SRSF2 STAT3 STK11 TAP2 TNFRSF14 VTCN1

Column: 41586_2025_9203_MOESM1_ESM.pdf-22-FLT1
Genes (24): AURKA AURKB CEBPA DROSHA EGFL7 EIF4E ERCC2 ERCC4 ETV6 FOXL2 GREM1 H3-5 KDM6A MALT1 NKX3-1 PIK3CG PPP6C RAD52 RASA1 SH2B3 SMARCD1 TOP1 TRAF2 TRAF7

Column: 41586_2025_9203_MOESM1_ESM.pdf-23-Marker
Genes (16): CD19 CD274 CD33 CD4 CD68 CD8A CR2 CTLA4 ENTPD1 FOXP3 MRC1 NCAM1 NT5E PECAM1 PTPRC TNFRSF4

Column: 41586_2025_9203_MOESM3_ESM.xlsx-Mutational_profile-Gene
Genes (17): AKT1 AKT2 AKT3 APC ARID1A ATM ERBB2 FBXW7 FGFR2 FOXL2 KRAS PIK3CA PIK3R1 PPP2R1A SPOP TERT TP53
